Paper: PMC7729112
Gene lists read by software from the paper's tables and supplementary files (Rummagene). Names were converted to human gene symbols, whatever the organism studied; row order is not kept.

Column: main.nxml--Gene
Caption: Han Chinese patients (TTN, LMNA, RBM20, NEXN, etc.) were identified in large DCM pedigrees (**Table 1**)  Genes most commonly involved in cardiomyopathies in China (as reported by Lu et al,36 Mak et al,35 Zhao et al,123 Zhang et al,5 Zhou et al,124 Chen et al,93 Wang et al,92 Bao et al125)ACTCDESDSC2DSG2DSPJUPLMNAMYBPC3MYH6MYH7MYL3NEBLNEXNPKP2PLNPRKAG2RBM20SLC25A4TMEM43TMPOTNNC1TNNI3TNNT2TPM1TTN
Genes (25): TMEM43, SLC25A4, TNNT2, PKP2, DSG2, MYH6, TTN, PLN, DSP, LMNA, JUP, DES, PRKAG2, TMPO, TNNC1, RBM20, ACTC1, NEBL, NEXN, DSC2, TPM1, MYL3, MYBPC3, TNNI3, MYH7
